Paper: PMC5816022
Gene lists read by software from the paper's tables and supplementary files (Rummagene). Names were converted to human gene symbols, whatever the organism studied; row order is not kept.

Column: 41467_2018_3133_MOESM1_ESM.docx-3-Target_Gene_s
Caption: enrichment of GWAS SNPs in regulatory DNA sequences specific to disease-relevant tissues or cell types**1**  Supplementary Information
Genes (10): CACNA1C, HHIP, IGFBP5, IRX3, LMO1, PDCD1, RFX6, SORT1, TNFAIP3, TOX3

Column: 41467_2018_3133_MOESM4_ESM.xlsx-All_Features-Features
Caption: and sequence-based features used by two state-of-the-art methods, genome-wide annotation of variants (GWAVA)16 and FunSeq**2**  Supplementary Data 2
Genes (127): ATF3, BATF, BCL11A, BCL3, BCLAF1, BDP1, BHLHE40, BRCA1, BRF1, BRF2, CCNT2, CEBPB, CHD2, CTBP2, CTCF, CTCFL, E2F1, E2F4, E2F6, EBF1, EGR1, ELF1, ELK4, EP300, ESRRA, ETS1, FOS, FOSL1, FOSL2, FOXA1, FOXA2, GABPA, GATA1, GATA2, GATA3, GC, GTF2B, GTF2F1, GTF3C2, H2AZ1, HDAC2, HDAC8, HEY1, HMGN3, HNF4A, HNF4G, HSF1, IRF1, IRF3, IRF4, JUN, JUNB, JUND, KAT2A, MAFF, MAFK, MAP6, MAX, MEF2A, MXI1, MYC, NANOG, NELFE, NFE2, NFKB1, NFYA, NFYB, NR2C2, NR3C1, NR4A1, NRF1, PAX5, PBX3, PDLIM5, POLR2A, POLR3A, POU2F2, POU5F1, PPARGC1A, PRDM1, RAD21, REST, RFX5, RXRA, SETDB1, SIN3A, SIRT6, SIX5, SLC22A2, SMARCA4, SMARCB1, SMARCC1, SMARCC2, SMC3, SP1, SP2, SPI1, SREBF1, SREBF2, SRF, STAT1, STAT2, STAT3, SUPT20H, SUZ12, TAF1, TAF7, TAL1, TBP, TCF12, TCF7L2, TFAP2A, TFAP2C, THAP1, TRIM28, USF1, USF2, WRNIP1, XRCC4, YY1, ZBTB33, ZBTB7A, ZEB1, ZNF143, ZNF263, ZNF274, ZZZ3

Column: 41467_2018_3133_MOESM3_ESM.xlsx-HGMD_Promoter_SNPs-HGMD_Gene
Caption: (HGMD) 28. This set of SNPs is associated with 20 different diseases (Supplementary Data **1**)  Supplementary Data 1
Genes (114): ABCA1, ABCG1, ADRB2, AGRP, APH1A, APOA1, APOM, APP, AQP7, AR, ARAP1, ARG1, ASMT, ATG5, ATG7, BACE1, BRAP, BTC, CCKAR, CCL7, CCN2, CDKN1A, CFTR, CHI3L1, CHIA, CRP, CSK, CYP3A4, CYP46A1, ENO1, ERBB4, ERCC4, FRMD6, GAD1, GCLM, GFPT1, GLA, GLCCI1, GSK3B, HAVCR1, HBB, HBD, HLX, HMOX2, HNF1A, HOXB5, IAPP, IL12B, IL18, IL33, IL33R, IL6, IL6R, INS, ITIH3, ITIH4, ITK, ITPR3, KLK15, KLK3, LAMP2, LDLR, LIPC, LRP2, LTA, LYRM4, MAPT, MCHR1, MDM2, MLH1, MME, MRTFA, MSH2, NCSTN, NKX3-1, NLGN4X, NPC1L1, NPY2R, NR4A2, NRGN, NRXN1, OGG1, PARK7, PCK1, PCM1, PCSK9, PDCD4, PICALM, PIN1, POLR2E, PPARGC1B, PSEN1, PTGDR, PTGS2, PTPN22, RASGRP3, RNF114, S1PR1, SCG3, SERPINA1, SIRT1, SLC15A4, SLC2A2, SNAP29, SPINK5, SRR, TDO2, TFAP2A, TGFB1, THBD, TNFSF11, UCP1, ZFP36, ZNF750

Column: 41467_2018_3133_MOESM3_ESM.xlsx-HGMD_Promoter_SNPs-Gene_of_the_Transcript
Caption: (HGMD) 28. This set of SNPs is associated with 20 different diseases (Supplementary Data **1**)  Supplementary Data 1
Genes (119): ABCA1, ABCG1, ADRB2, AGRP, APH1A, APOA1, APOM, APP, AQP7, AR, ARAP1, ARG1, ASMT, ATG5, ATG7, ATP2A2, BACE1, BRAP, BTC, CCKAR, CCL7, CCN2, CDKN1A, CFTR, CHI3L1, CHIA, COPA, CRP, CSK, CYP3A4, CYP46A1, ENO1, EPM2AIP1, ERBB4, ERCC4, FRMD6, GAD1, GCLM, GFPT1, GLCCI1, GSK3B, HAVCR1, HBB, HBD, HLX, HNF1A, HNRNPH2, HOXB3, IAPP, IL12B, IL18, IL33, IL33R, IL6, IL6R, INS, INS-IGF2, ITIH3, ITIH4, ITK, ITPR3, KLK15, KLK3, LAMP2, LDLR, LIPC, LRP2, LTA, LYRM4, MAPT, MCHR1, MDM2, MLH1, MME, MRTFA, MSH2, NKX3-1, NLGN4X, NMRAL1, NPC1L1, NPY2R, NR4A2, NRG1, NRGN, NRXN1, OGG1, PARK7, PCK1, PCM1, PCSK9, PDCD4, PI4KA, PICALM, PIN1, POLR2E, PPARGC1B, PSEN1, PTGDR, PTGS2, PTPN22, RASGRP3, RNF114, RSBN1, S1PR1, SCG3, SERPINA1, SIRT1, SLC15A4, SLC2A2, SPINK5, SRR, TDO2, TFAP2A, THBD, TMEM91, TNFSF11, UCP1, ZFP36, ZNF750

Column: 41467_2018_3133_MOESM3_ESM.xlsx-Promoter_Control_SNPs_TSS-Nearest_Gene
Caption: (HGMD) 28. This set of SNPs is associated with 20 different diseases (Supplementary Data **1**)  Supplementary Data 1
Genes (1886): AAMP, AARS1, AARSD1, ABAT, ABCA7, ABCC12, ABCC8, ABHD17C, ABL2, ABR, ACAA2, ACACA, ACACB, ACAP1, ACBD5, ACIN1, ACOD1, ACOT2, ACOXL, ACSF3, ACSM3, ACSS2, ACSS3, ACTA2, ACTMAP, ACTN1, ACTR3, ADAM8, ADAMTS10, ADAMTS17, ADAMTS20, ADAMTS7, ADARB2, ADCY4, ADCY9, ADGRD1, ADGRG1, ADIPOR1, ADIPOR2, ADORA3, ADPRS, ADSS1, AEBP2, AEN, AGPS, AGRN, AGTRAP, AHCYL1, AHDC1, AIRIM, AK4, AK5, AKAP10, AKAP13, AKAP5, AKAP6, AKR1C8, AKR1E2, AKT1, AKT1S1, AKT2, ALDH1A2, ALDH1L2, ALDH3A1, ALDH9A1, ALG8, ALKBH6, ALOX15, ALPI, AMIGO1, AMN, AMN1, AMPD3, ANAPC1, ANG, ANGPTL8, ANKLE2, ANKRD12, ANKRD13B, ANKRD13C, ANKRD62, ANKRD65, ANKRD9, ANO3, ANO5, ANO9, ANPEP, ANTKMT, ANTXRL, ANXA2, AP1G1, AP1M2, AP2A2, AP2B1, AP3B2, AP3S2, APAF1, APBA2, APC2, API5, APLNR, APLP2, APOBEC1, APOBEC4, APOL4, APPL2, AQP8, ARFIP2, ARHGAP12, ARHGAP21, ARHGAP23, ARHGAP42, ARHGAP44, ARHGAP9, ARHGDIA, ARHGDIG, ARHGEF1, ARHGEF16, ARID1A, ARID3B, ARK2C, ARL8A, ARMH4, ARRB1, ART1, ART5, ASB13, ASB7, ASB8, ASCC1, ASCL3, ASIC2, ASPSCR1, ASRGL1, ASTN1, ATAD3C, ATE1, ATF3, ATF5, ATF6, ATF7, ATF7IP, ATG4D, ATM, ATP13A1, ATP1B3, ATP2A3, ATP2C2, ATP5MC1, ATP6V0B, ATP8B4, ATRNL1, ATXN2, AURKAIP1, AXL, B3GALT1, BABAM1, BACE1, BAG3, BAIAP2, BAIAP3, BANF2, BANP, BCAR1, BCAS3, BCAT1, BCKDK, BCR, BEGAIN, BET1L, BHLHE41, BICC1, BICDL2, BIRC2, BIRC7, BIVM, BKGD, BLM, BMAL1, BMP7, BNC1, BNIP2, BNIPL, BRICD5, BRSK2, BRWD1, BSCL2, BSG, BTBD16, BTBD18, BTG2, BUB1, C11orf16, C11orf65, C12orf76, C16orf89, C18orf21, C18orf54, C18orf63, C1QTNF5, C1R, C1RL, C1orf167, C20orf173, C2CD3, C2CD5, C4BPA, CA10, CACHD1, CACNA2D4, CALM1, CALML4, CALML6, CAMTA1, CAP1, CAPN10, CAPN12, CAPN15, CAPN3, CAPRIN2, CARD14, CARD8, CARMIL2, CARS1, CARS2, CASP4, CATSPERG, CATSPERH, CBFA2T3, CBLC, CBS, CBY2, CCAR1, CCBE1, CCDC102B, CCDC122, CCDC124, CCDC144A, CCDC154, CCDC184, CCDC190, CCDC198, CCDC38, CCDC40, CCDC42, CCDC57, CCDC60, CCDC61, CCDC78, CCDC85C, CCDC88C, CCL1, CCL15, CCL16, CCL17, CCL23, CCL4, CCL8, CCN1, CCP110, CCPG1, CCSER2, CCT2, CCT7, CD163, CD22, CD244, CD247, CD300A, CD34, CD3D, CD46, CD55, CD6, CDAN1, CDC123, CDC16, CDC42BPA, CDC42BPB, CDC50B, CDH11, CDH19, CDH23, CDH8, CDHR5, CDIP1, CDK1, CDK11B, CDK12, CDK17, CDK18, CDK5RAP3, CDKL1, CDKN1C, CDON, CDPF1, CDYL2, CEACAM16, CELA1, CELA3B, CELF1, CELF3, CELF6, CEMIP, CENPF, CENPN, CENPV, CEP128, CEP152, CEP164, CEP170, CEP290, CEP295, CEP350, CEP83, CERS3, CERS5, CETN1, CFAP251, CFAP43, CFAP46, CFAP54, CFAP57, CFAP74, CGNL1, CHFR, CHI3L2, CHID1, CHORDC1, CHP2, CHPT1, CHRM3, CHST11, CHSY1, CHTF18, CIMIP5, CIRBP, CKB, CLCN7, CLCNKA, CLDN10, CLDN17, CLDN7, CLEC9A, CLIC6, CLIP3, CLK2, CLMP, CLPTM1, CLSTN3, CMAS, CMC2, CNDP2, CNIH2, CNIH4, CNKSR1, CNN1, CNOT2, CNOT3, CNTN1, CNTROB, COBLL1, COL11A1, COL13A1, COL16A1, COL17A1, COL2A1, COL9A2, COPS7A, CORO2B, CORO7, COTL1, COX11, CPEB3, CPLANE2, CPLX4, CPM, CPNE2, CPSF4L, CPXM2, CR1L, CRACR2B, CREB3L1, CREG1, CROCC, CRY2, CRYAB, CRYM, CRYZ, CSF1, CSGALNACT2, CSHL1, CSK, CSNK1A1L, CST1, CTBP2, CTDNEP1, CTDP1, CTNND1, CTNS, CTSF, CTSH, CUBN, CUL4A, CWF19L1, CWF19L2, CX3CR1, CXCR5, CYB561A3, CYB5B, CYB5D2, CYB5R2, CYBC1, CYP2A7, CYP2C19, CYP2C9, CYP2E1, CYP46A1, CYP4F12, CYP4F2, CYTIP, DAD1, DAPK2, DAPK3, DAW1, DBX2, DCAF4, DCP1B, DCST1, DCUN1D2, DDA1, DDAH1, DDI1, DDX10, DDX5, DDX54, DDX55, DEAF1, DEF8, DEFB108B, DENND2B, DENND2D, DENND4B, DENND5A, DENND5B, DEXI, DGKA, DGKH, DHCR24, DHRS12, DHRS4L2, DHRS7B, DHX37, DHX8, DIAPH3, DIO1, DKKL1, DLEU7, DLG2, DLG5, DLX3, DMAP1, DMBX1, DMXL2, DNAAF3, DNAAF9, DNAH17, DNAI3, DNAJB4, DNAL1, DNASE1, DNM3, DNMT1, DOC2A, DOCK1, DOCK7, DOK4, DPF1, DPF3, DPH1, DPY19L2, DPY19L3, DRC10, DRC3, DRC4, DRD2, DSC3, DSCAML1, DTX1, DTX3, DUS2, DVL2, DYNC2H1, DYNC2LI1, DYNLL1, DYNLT4, E2F2, E2F8, EAPP, EARS2, EBNA1BP2, ECE1, ECEL1, ECRG4, EDARADD, EED, EFCAB11, EFCAB13, EFNB2, EGR2, EIF2AK4, EIF4A1, EIF4A3, ELANE, ELAPOR1, ELF3, ELMO2, ELMOD1, ELOVL1, EME2, ENDOD1, ENGASE, ENTPD5, ENTPD6, ENTREP2, ENTREP3, EPB41, EPCAM, EPHA4, EPHB2, EPN3, EPS8, EPS8L3, EPSTI1, ERBB2, ERH, ERLIN1, ERO1A, ERO1B, ESPL1, ESRRB, ESRRG, EVI5, EVL, EXD2, EXO1, EXOSC10, EXOSC8, EYA2, F10, F11R, F7, FA2H, FAH, FAHD1, FAHD2B, FAM107B, FAM149B1, FAM163A, FAM171A1, FAM177B, FAM222A, FAM227B, FAM234A, FAM234B, FAM24A, FAM81A, FAM89A, FANCA, FANCI, FANCM, FANK1, FARP1, FARSA, FASTKD1, FBLN5, FBN1, FBN3, FBRS, FBXL16, FBXO17, FBXO3, FCGR3B, FCHO1, FCRLA, FDXR, FES, FGD4, FGF4, FGF7, FGGY, FHAD1, FHIP2A, FIRRM, FKBP11, FLCN, FLI1, FLRT2, FLVCR1, FMN1, FMNL3, FMO4, FN3KRP, FNBP4, FNDC5, FOLH1, FOLR3, FOSB, FOXJ2, FOXJ3, FOXN3, FOXRED1, FPR1, FPR2, FRA10AC1, FRMD6, FSD1, FSIP1, FUT3, FUT5, FXYD3, FYRD1, GAB2, GABRA5, GABRB3, GAL3ST2, GALK2, GALNT16, GALR1, GAN, GANAB, GARIN4, GAS2L3, GAS7, GATA6, GBP5, GCSAML, GEN1, GLB1L3, GLIPR1L1, GLT1D1, GLT8D2, GLTP, GLUL, GNA11, GNAI3, GNB3, GNB5, GNG5, GOLGA3, GOLGA8B, GOSR2, GP2, GPATCH1, GPATCH2L, GPATCH4, GPATCH8, GPHN, GPHRA, GPR108, GPR132, GPR25, GPRC5B, GPRC5C, GREB1, GREM1, GRHL1, GRID1, GRIN2A, GRIN2C, GRIP1, GSTM1, GSTM2, GTF3A, GTSF1, GUK1, GYS1, GZMB, H6PD, HAGHL, HAL, HAUS1, HBG2, HDAC7, HDLBP, HEATR1, HEATR5A, HELZ2, HEPACAM, HERC1, HERPUD1, HES6, HEXD, HGS, HHAT, HHIPL2, HIBCH, HIF3A, HMBS, HMGA2, HMGCL, HNRNPH3, HNRNPL, HOMER3, HOOK1, HOOK2, HOXB3, HOXB9, HOXC9, HP, HPCAL1, HPD, HPS5, HRAS, HROB, HS3ST3B1, HSD17B12, HSD3B2, HSH2D, HSP90AA1, HSPA12A, HSPA14, HSPA2, HSPA6, HSPG2, HUNK, HYLS1, HYOU1, IARS2, IBA57, ICAM3, ID3, IDE, IFFO2, IFI44, IFITM3, IFT140, IFT80, IFT81, IFTAP, IGF2BP1, IGFALS, IGFN1, IGHMBP2, IKZF2, IKZF3, IKZF4, IL12RB1, IL16, IL18, IL1A, IL1R1, IL1R2, IL21R, IL27RA, IL36RN, IL4R, ILK, IMPA2, IMPACT, INF2, INHA, INPP5F, INPP5K, INTS13, INTS7, IQCK, IRAG2, IRF2BPL, IRF6, IRF8, IRX6, ISG20, ISM2, IST1, ITGA7, ITGAX, ITGB1, ITGB3, ITIH5, ITM2B, IZUMO1, IZUMO4, JAG2, JAK3, JAML, JMJD1C, JMJD6, JPH3, JUP, KANSL2, KATNAL2, KATNB1, KATNBL1, KAZN, KCNAB2, KCNAB3, KCNC1, KCNC2, KCNH5, KCNJ1, KCNJ11, KCNJ16, KCNN3, KCNN4, KCNS3, KCNT2, KCTD1, KCTD15, KCTD18, KCTD2, KDM4A, KDM5A, KDM6B, KDSR, KHNYN, KIF17, KIF1C, KIF20B, KIF21A, KIF23, KIFAP3, KIFC3, KIR2DL1, KIRREL3, KL, KLF5, KLF6, KLHL27, KLK1, KLK6, KLRC4-KLRK1, KLRG1, KNOP1, KNTC1, KRI1, KRT16, KRT23, KRT32, KRT33A, KRT38, KRT74, KRT85, KRTAP10-7, KRTAP26-1, KRTAP4-8, KRTAP4-9, KRTAP5-11, KRTAP5-3, KRTAP5-6, KYAT3, L3MBTL1, LAIR2, LAMA1, LAMB3, LAMC1, LAMP1, LAPTM5, LCE2C, LCMT1, LCOR, LCTL, LDB1, LEFTY1, LGALS14, LGALS8, LGALS9B, LGR4, LGR5, LHPP, LIAT1, LIG3, LILRB3, LILRB4, LIN28A, LIN52, LINGO1, LIPE, LIPN, LLGL2, LMBR1L, LMNTD1, LMO1, LMO2, LONP1, LPCAT2, LPCAT4, LPIN1, LPIN2, LRFN5, LRP3, LRP8, LRR1, LRRC27, LRRC28, LRRC37B, LRRC3C, LRRC4C, LRRC56, LRRC57, LRRFIP1, LRRK1, LSM10, LSP1, LTA4H, LTBP4, LYPD6, LYRM9, LZIC, MADD, MAGI3, MAGOHB, MALRD1, MAP1LC3A, MAP1LC3B, MAP2K3, MAP3K10, MAP3K6, MAP3K9, MAPK4, MATK, MAU2, MBP, MBTD1, MBTPS1, MC5R, MCF2L, MCM10, MDM2, ME3, MED17, MED21, MED24, MEF2D, MEGF11, MEGF8, MEIG1, MEIS2, MESD, MESP2, METRN, METTL25B, MFAP5, MFGE8, MFRP, MFSD12, MFSD6L, MGAT5B, MGST1, MIB2, MICAL2, MICU2, MIER1, MINK1, MIPOL1, MLF2, MLKL, MLST8, MMP2, MMP8, MNT, MOB2, MOCS3, MOK, MON1B, MPG, MPHOSPH6, MPND, MPP2, MPP3, MPP7, MPRIP, MRGPRX4, MRPL20, MRPL23, MRPL4, MRPL42, MRPL48, MRPL51, MRPL52, MRPL57, MRPL58, MRTFB, MS4A6A, MSH4, MSMB, MTARC1, MTCL1, MTG1, MTHFD1, MTHFS, MTHFSD, MTIF3, MTMR10, MTNAP1, MTPAP, MTSS2, MUC5B, MUC6, MVD, MXI1, MYBPC1, MYBPH, MYCBPAP, MYDGF, MYEOV, MYH14, MYH3, MYH7B, MYL12A, MYL6B, MYO15B, MYO1C, MYO1D, MYO1H, MYO5B, MYO9A, MYO9B, MYOF, MYRFL, MYT1L, NAA40, NADK, NAGPA, NAPA, NARF, NAV2, NAV3, NBEA, NBPF3, NCAM2, NCLN, NCMAP, NCOR1, NCOR2, NDE1, NDN, NDRG2, NDUFA12, NDUFA3, NDUFS7, NEB, NECAB2, NEDD4, NEDD4L, NEK2, NEK3, NELL1, NFASC, NFAT5, NFATC3, NFE2L1, NFIA, NFIC, NFYB, NIBAN3, NID2, NKAIN1, NKX2-3, NLRC5, NLRP10, NLRP2, NLRP3, NLRP4, NME1, NME4, NMRAL1, NMRK2, NOMO2, NOPCHAP1, NOS3, NOTCH3, NOXO1, NPAS3, NPEPPS, NPHP4, NPLOC4, NR1H2, NR2C1, NR2F2, NR5A2, NRAP, NRDC, NRG4, NRP1, NRXN1, NRXN3, NSFL1C, NSMCE1, NSMCE4A, NSUN6, NT5C, NT5C1B, NT5DC3, NT5DC4, NT5M, NTM, NTMT2, NTS, NUDT19, NUDT21, NUMB, NUP35, NUP62, NUP85, NUP93, NVL, NXN, NYNRIN, OCEL1, ODF4, OOSP2, OR10A2, OR10G2, OR10Q1, OR4A5, OR4D2, OR4F6, OR4N2, OR4X1, OR51B6, OR52B4, OR5B12, OR5F1, OR5P2, OR6K3, OR6P1, OR7A17, OR7D2, OR8B3, OR8U3, ORC6, OS9, OSBPL5, OSBPL7, OSBPL8, OSBPL9, OSCP1, OSGEP, OSR1, OTOA, OTUB1, OTUB2, OVCH1, OVGP1, P2RX4, P2RX5, P2RY6, P3H1, P4HB, PAAF1, PABPC4, PADI1, PAFAH1B1, PAK1, PALM, PAM16, PAPPA2, PARN, PATJ, PATL2, PAX2, PAX6, PC, PCNX1, PCNX2, PCP4, PCSK7, PDE4DIP, PDE6G, PDHX, PDIA2, PDIA5, PDPK1, PDPN, PDS5B, PDSS1, PEAK1, PEAR1, PER1, PER3, PET100, PEX14, PFKFB2, PFKFB3, PFKM, PGAM5, PGD, PGPEP1L, PHB1, PHF21A, PHF23, PHLDB3, PHLPP1, PHTF1, PHYH, PI4KA, PIANP, PICALM, PIERCE2, PIEZO1, PIEZO2, PIF1, PIGC, PIGG, PIGQ, PIH1D1, PIK3C2G, PIK3R5, PINK1, PIP4K2C, PISD, PITPNA, PITRM1, PIWIL1, PLA2G15, PLA2G4E, PLA2G5, PLAAT1, PLAC9, PLBD2, PLCD3, PLCG2, PLD3, PLD4, PLEKHA7, PLEKHB1, PLEKHG3, PLEKHH1, PLK5, PLPP2, PLPPR3, PLPPR5, PLXDC1, PLXNC1, PMFBP1, PMM2, PNMA1, POLE2, POLG, POLR1D, POLR2D, POLR2E, POLR3B, POMT2, POU2AF1, PPAN, PPAN-P2RY11, PPCDC, PPCS, PPFIA2, PPFIBP2, PPIAL4A, PPIE, PPIL2, PPM1A, PPM1F, PPM1H, PPM1N, PPP1CA, PPP6R3, PPT1, PRC1, PRCP, PRDM15, PRDX1, PRELID3A, PRELID3B, PRKCA, PRKCB, PRKCH, PRKCSH, PRKD1, PRKRA, PRMT1, PRMT2IP, PRMT5, PRMT6, PRPF3, PRPSAP1, PRR5L, PRRG2, PRRX1, PRTG, PSEN2, PSG1, PSG4, PSG6, PSG8, PSMB3, PSMD7, PSMD9, PSME4, PSPN, PTBP1, PTGDR2, PTGES3, PTGFRN, PTK6, PTPN14, PTPRB, PTPRF, PTPRM, PTPRU, PTX4, PUM1, PUS1, PXDN, PYGM, PYROXD1, PYROXD2, RAB31, RAB34, RAB35, RAB40C, RAB4A, RAB5C, RABEP1, RAC3, RACGAP1, RAD51B, RALGAPA1, RAMP2, RAN, RAP1A, RAP1B, RAP1GAP, RAPSN, RASGRF1, RASGRP2, RASSF2, RASSF7, RASSF8, RBFOX1, RBL2, RBM17, RBM25, RBM45, RCCD1, RDH11, RDH12, RDH13, RDH5, REC8, RELB, RERG, RERGL, RETREG3, REXO1, RFWD3, RFX4, RFX8, RGL1, RGMA, RGS4, RGS6, RGSL1, RHBDF1, RHEX, RIMBP2, RIMKLB, RIN1, RIPOR1, RIT1, RIT2, RLBP1, RMI2, RNASE11, RNASE13, RNASE8, RNASEH2B, RNASEL, RNF111, RNF121, RNF157, RNF166, RNF213, RNF220, RNF31, RNF41, RNFT1, RNH1, RNPS1, ROBO3, ROCK1, RPAP1, RPH3A, RPH3AL, RPL11, RPL27A, RPL28, RPL3L, RPP38, RPS13, RPS2, RPS25, RPS26, RPS27L, RPS6KA4, RPS6KB1, RPSA2, RPTOR, RRM1, RRN3, RRP15, RSPRY1, RSU1, RTBDN, RTN1, RTTN, RUBCNL, RUFY2, RUVBL2, RYR1, RYR2, RYR3, S100A2, S100A7A, S100PBP, SAA1, SACK1G, SALL4, SAP130, SART3, SAV1, SBF2, SCFD1, SCGB1A1, SCGB1D1, SCGB2B2, SCUBE2, SCYL2, SDC3, SDCBP2, SDCCAG8, SDR39U1, SEC11C, SEC14L1, SEC14L5, SEC16B, SEC23A, SEC31A, SEH1L, SELP, SEMA4A, SEMA6C, SEMA6D, SEPTIN1, SERGEF, SERPINA11, SERPINA5, SERPINA9, SERPINB10, SERPINB5, SERPINF1, SEZ6, SF3A3, SFXN5, SGCA, SGSM2, SH3GLB1, SHANK2, SHC1, SHC4, SHKBP1, SHTN1, SIGIRR, SIGLEC15, SIK1, SIPA1L1, SIPA1L3, SIRT2, SIRT3, SIRT6, SKA1, SLAIN1, SLC13A5, SLC14A1, SLC16A4, SLC16A5, SLC16A7, SLC17A9, SLC19A2, SLC22A24, SLC22A6, SLC24A4, SLC25A10, SLC25A16, SLC25A19, SLC25A22, SLC25A23, SLC25A24, SLC25A28, SLC25A29, SLC26A9, SLC27A1, SLC27A6, SLC2A13, SLC2A14, SLC2A5, SLC30A3, SLC35G1, SLC36A4, SLC37A2, SLC38A1, SLC38A7, SLC38A8, SLC39A11, SLC3A2, SLC41A2, SLC43A2, SLC44A3, SLC47A1, SLC4A8, SLC5A9, SLC61A1, SLC66A1, SLC66A2, SLC67A1, SLC6A2, SLC9A1, SLC9A4, SLC9D1, SLCO1B3, SLFNL1, SLIT1, SLX9, SMAP2, SMARCA4, SMCHD1, SMCO2, SMG1, SMG7, SMNDC1, SMTNL2, SMYD3, SMYD4, SNRNP40, SNRPF, SNTG2, SNX32, SOCS1, SOCS2, SOCS4, SORBS1, SORD, SORL1, SOX5, SP110, SP3, SP7, SPAG5, SPAG7, SPEG, SPG7, SPHK2, SPMIP5, SPMIP8, SPNS1, SPNS3, SPRING1, SPRR2E, SPSB1, SPTLC2, SRM, SRP54, SRR, SRSF5, SRXN1, ST3GAL4, ST7L, ST8SIA1, ST8SIA5, STAC2, STAM, STAP2, STARD10, STARD3, STAT5A, STAT6, STIM1, STK11, STOML1, STOML3, STON2, STT3A, STX2, STX6, STX8, STXBP2, SULF2, SULT1A1, SULT1C4, SUOX, SUPT20H, SUPT5H, SV2A, SWAP70, SYNE2, SYT15, SYT17, SYTL2, TACC2, TADA1, TAF1C, TALDO1, TAMALIN, TANGO2, TANGO6, TAOK3, TAPBPL, TARBP1, TBC1D10A, TBC1D26, TBC1D2B, TBC1D4, TBC1D8, TBCEL, TBK1, TBL3, TBX15, TCERG1L, TCF12, TCF25, TCHP, TCP11L2, TDP1, TDRD10, TDRD5, TDRD9, TEKT1, TEKT5, TEN1, TEP1, TERF2, TEX101, TEX29, TFCP2, TGFB1, TGIF1, TH, THEM5, THOC1, TIAL1, TIMM44, TJP3, TLE3, TLK2, TLNRD1, TLR10, TLX1, TM6SF1, TM6SF2, TM9SF3, TMBIM6, TMC3, TMC5, TMC6, TMEM101, TMEM11, TMEM123, TMEM132E, TMEM135, TMEM170A, TMEM190, TMEM218, TMEM220, TMEM222, TMEM229B, TMEM234, TMEM255B, TMEM259, TMEM260, TMEM263, TMEM273, TMEM278, TMEM61, TMEM62, TMEM79, TMEM86A, TMEM94, TMOD3, TMPRSS4, TMTC2, TMTC4, TMX4, TNFRSF11A, TNFRSF13B, TNFRSF25, TNK1, TNK2, TNNI3, TNNT2, TNRC6C, TNS1, TOLLIP, TOM1L1, TOX3, TOX4, TP53, TPCN1, TPH1, TPI1, TPM4, TPP1, TPR, TPSG1, TPT1, TRAPPC2L, TRAPPC5, TRAPPC6B, TRDMT1, TRIM16, TRIM29, TRIM37, TRIM44, TRIM45, TRIM47, TRIM64B, TRIM69, TRPM7, TRPM8, TRPV3, TSC2, TSEN34, TSFM, TSHZ1, TSLIG2, TSPAN14, TSPAN15, TSPAN16, TSPAN3, TSPAN4, TSPOAP1, TSSC4, TTC12, TTC17, TTC22, TTC8, TTF2, TTLL7, TUBA1A, TUBA8, TUBAL3, TVP23B, TXNL4A, TXNRD2, TYRO3, UBASH3B, UBE2C, UBE2I, UBE2L6, UBN1, UBTF, UBXN11, UCP2, UCP3, ULK1, UNC13D, UNC45A, UNKL, URI1, USH1C, USP15, USP22, USP3, USP34, USP50, USP6NL, USP7, UTP11, UTP20, UTP6, UXS1, VAC14, VANGL1, VASH2, VPS11, VPS35L, VPS39, VPS45, VPS53, VPS9D1, VWA2, VWA5B1, WASHC2C, WBP2, WDFY4, WDR26, WDR3, WDR59, WDR64, WDR72, WDR76, WDTC1, WFDC8, WIPI1, WLS, WNK1, WNT10B, WNT4, WSCD1, WSCD2, WWP2, XCL1, XPO4, XPR1, XRCC1, XRCC6, YIF1B, YIPF1, YME1L1, YPEL2, YPEL3, YPEL4, YTHDF2, YWHAH, ZBTB1, ZBTB32, ZBTB48, ZBTB7C, ZC2HC1C, ZC3H11A, ZC3H7A, ZCCHC8, ZDHHC17, ZFAND4, ZFAND6, ZFP1, ZFP64, ZFYVE21, ZNF100, ZNF112, ZNF135, ZNF207, ZNF226, ZNF227, ZNF23, ZNF233, ZNF239, ZNF24, ZNF276, ZNF280D, ZNF285, ZNF286A, ZNF326, ZNF331, ZNF337, ZNF343, ZNF37A, ZNF385A, ZNF423, ZNF44, ZNF443, ZNF521, ZNF526, ZNF528, ZNF546, ZNF554, ZNF564, ZNF567, ZNF569, ZNF574, ZNF580, ZNF585B, ZNF600, ZNF649, ZNF664, ZNF701, ZNF705A, ZNF708, ZNF714, ZNF726, ZNF730, ZNF749, ZNF875, ZNF891, ZNF99, ZP2, ZRANB1, ZRANB2, ZSCAN10, ZSCAN5A, ZSCAN5B, ZYG11B, ZZEF1
